Gene lists read by software from the paper's tables and supplementary files (Rummagene). Names were converted to human gene symbols, whatever the organism studied; row order is not kept.

Genes (11): TNFRSF13B, CD79B, CD40LG, BLNK, WAS, TNFRSF13C, AK2, CD19, ATM, CD79A, ICOS
Column: btt-6-277.nxml--Gene_if_known
Caption: to infection. More than 50% of PIDD are due to defects in antibody production (**Table 1**)  Primary immunodeficiencies: antibody deficienciesBtkIGHMCD79ACD79BBLNKICOSCD19CD20TNFRSF13BTNFRSF13CUnknownCD40LAID, UNGVariousWASPATMAK222q11.2/10p13 deletion

Paper: PMC3430092
